Paper: PMC5850393
Gene lists read by software from the paper's tables and supplementary files (Rummagene). Names were converted to human gene symbols, whatever the organism studied; row order is not kept.

Column: viruses-10-00086.nxml--Gene
Caption: metalloproteinase-9 (MMP9), and tissue inhibitor of metalloproteinase 3 (TIMP3) genes obtained from existing literature (**Table 1**)  Primer sequences used in gene expression studiesADAMTS4ADAMTS5ACANCOL1A1COL2A1HPSEMMP3MMP9TIMP3
Genes (9): MMP9, MMP3, ACAN, ADAMTS5, COL2A1, ADAMTS4, TIMP3, COL1A1, HPSE
